Paper: PMC11474168
Source: Rummagene, which extracts columns of genes from supplementary tables. Genes are given as human symbols even where the study used another organism, and not in the table's order.

Column: ccr-23-1242_supplementary_table_s3_suppst3.xlsx-RB_genes-Unnamed_1; ccr-23-1242_supplementary_table_s4_suppst4.xlsx-AR_tumors_genes-Unnamed_1; ccr-23-1242_supplementary_table_s5_suppst5.xlsx-LAR_clusters_DE_genes-Unnamed_1; ccr-23-1242_supplementary_table_s6_suppst6.xlsx-PDL1-TC_genes-Unnamed_1; ccr-23-1242_supplementary_table_s6_suppst6.xlsx-PDL1-IC_genes-Unnamed_1
Genes (756): ABCA8 ACTR3B ACVR1B ACVR1C ACVRL1 ADAM12 ADCY9 ADD1 ADM AGR2 AGT AGTR1 AKT3 ALDH1A1 ALDOA ANGPT1 ANLN ANXA9 APH1B APOD APOE AR AREG ARID1A ARNT2 ASPM ASPN ATAD2 ATM ATOSA ATP10B AURKA AURKB AXIN1 AXIN2 B3GNT3 BAD BAG1 BAIAP2L1 BAIAP3 BAMBI BAX BBC3 BBOX1 BCAS1 BCL11A BCL2 BCL2A1 BCL2L1 BCL6B BDNF BIRC5 BLM BLVRA BMP2 BMP4 BMP5 BMP6 BMP7 BMP8A BMPR1A BMPR1B BMPR2 BNC2 BNIP3 BORCS7 BRCA1 BRCA2 BTG2 CA12 CACNA1D CACNA1H CACNA2D1 CACNA2D3 CACNG1 CACNG4 CACNG6 CALML5 CAMK2B CAV1 CBLC CCL2 CCL21 CCL3L1 CCL4 CCL5 CCL7 CCL8 CCNA1 CCNA2 CCNB1 CCND1 CCND2 CCNE1 CCNE2 CCR1 CCR2 CCR5 CD163 CD19 CD1E CD24 CD27 CD274 CD276 CD34 CD36 CD44 CD68 CD84 CD8A CD8B CDC14A CDC14B CDC20 CDC25A CDC25B CDC25C CDC6 CDC7 CDCA5 CDCA7L CDCA8 CDH1 CDH2 CDH3 CDH5 CDK1 CDK4 CDK6 CDKN1A CDKN1B CDKN1C CDKN2A CDKN2B CDKN2C CDKN2D CDKN3 CEACAM5 CEACAM6 CENPF CEP55 CETN2 CFD CHAD CHEK2 CHI3L1 CHIT1 CHRNA5 CKB CKMT1A CKS1B CLDN1 CLDN3 CLDN4 CLDN7 CLEC14A CLEC5A CMKLR1 CNTFR COL11A1 COL27A1 COL2A1 COL4A6 COL6A3 COL7A1 COL9A3 COLEC12 COMP CPA3 CREBBP CRYAB CSF3R CTSW CXADR CXCL10 CXCL12 CXCL13 CXCL5 CXCL8 CXCL9 CXCR6 CXXC5 CYBB CYP4F3 DCN DDB2 DDR2 DDX39A DEPDC1 DHRS2 DIPK2B DKK1 DKK2 DLGAP5 DLL1 DLL3 DLL4 DNAJC12 DPT DSC2 DTX1 DTX3 DTX4 DUSP4 DUSP6 E2F1 E2F5 ECM2 EDN1 EDNRB EFNA3 EFNA5 EGF EGFR EGLN2 EGLN3 EIF2AK3 EIF3B EIF4E2 EIF4EBP1 ELF3 ELK3 ELOVL2 EMCN ENO1 ENPP2 EP300 EPAS1 ERBB2 ERBB4 ERCC1 EREG ESPL1 ESR1 ETV4 ETV7 EXO1 EYA1 EYA2 EYA4 F3 FAM124B FANCF FAP FBN1 FGF1 FGF10 FGF12 FGF13 FGF18 FGF2 FGF7 FGF9 FGFR2 FGFR3 FGFR4 FGL2 FHL1 FLI1 FLNC FLRT3 FLT3 FNBP1 FOS FOSL1 FOXA1 FOXC1 FOXC2 FOXM1 FOXP3 FREM2 FST FSTL1 FSTL3 FUT3 FXYD3 FZD10 FZD7 FZD8 FZD9 GABRP GADD45A GADD45B GADD45G GAS1 GASK1B GATA3 GATA4 GDF15 GDF5 GGH GHR GJB2 GLI3 GNG4 GNLY GPC4 GPR160 GPX3 GRB2 GRB7 GREM1 GRIA3 GRIN1 GRIN2A GSK3B GTF2H2 GZMA GZMB GZMH GZMM H1-2 H2BC26 H2BC9 H3C10 HAPLN1 HAS1 HBB HDAC1 HDAC10 HDAC11 HDAC2 HDAC5 HDAC6 HDC HEG1 HELLS HEMK1 HES1 HGF HIF1A HK2 HLA-A HLA-B HLA-C HLA-DMA HLA-DMB HLA-DOB HLA-DPA1 HLA-DPB1 HLA-DQA1 HLA-DQB1 HLA-DRA HLA-DRB1 HLA-E HMGA1 HNF1A HOXA5 HOXA7 HOXA9 HOXB13 HOXB3 HSPA2 IBSP ICAM1 ID1 ID2 ID4 IDO1 IFT140 IGF1 IGF1R IKZF3 IL10RA IL11RA IL12RB2 IL13RA1 IL1B IL1R2 IL1RN IL20RA IL20RB IL22RA2 IL24 IL2RA IL2RB IL3RA IL4R IL6 IL6R IL7R INHBA INHBB IRF6 IRX1 ISG15 ISM1 ITGA6 ITGAV ITGB1 ITGB3 ITGB6 ITPR1 JAG1 JAG2 JAK1 JAK2 JAK3 JAM2 JCAD JUN KAT2B KCNB1 KDR KIAA0040 KIF11 KIF14 KIF23 KIF2C KIFC1 KIT KLRK1 KRT14 KRT17 KRT5 KRT6B KRT7 LAD1 LAG3 LAMA3 LAMB3 LAMC2 LEF1 LEFTY2 LEMD1 LEP LEPR LFNG LIF LIFR LPL LRP2 LRRC32 LTB LTBP1 MAD2L1 MAF MAML2 MAP2K4 MAP3K12 MAPK1 MAPK10 MAPK3 MAPK8IP2 MAPT MARCO MCM2 MCM3 MDM2 MED1 MELK MEOX2 MET MFNG MIA MIS18A MKI67 MLH1 MLLT3 MLPH MME MMP11 MMP14 MMP3 MMP7 MMP9 MMRN2 MRE11 MS4A2 MSR1 MT1G MTOR MUC1 MUS81 MYBL2 MYC MYCN MYCT1 NASP NAT1 NCAM1 NCAPH2 NDC80 NDP NEIL1 NEIL2 NEIL3 NEO1 NETO2 NFATC1 NFKBIZ NGFR NKG7 NOD2 NOTCH1 NOTCH2 NOTCH3 NPEPPS NPR1 NR4A1 NR4A3 NRCAM NRXN1 NRXN3 NSD1 NSD3 NTRK2 NUDT1 NUF2 NUMBL NUPR1 OAS3 OCLN OGN OLFML2B ORC6 PALB2 PALMD PARP1 PARP2 PARP4 PAX5 PAX8 PBX3 PCK1 PCNA PDCD1 PDCD1LG2 PDE9A PDGFB PDGFRA PDGFRB PDK4 PECAM1 PFDN2 PGK1 PGR PHGDH PIK3CA PIK3CD PIK3CG PIK3R1 PIK3R2 PIK3R3 PIK3R5 PIM1 PIP PKMYT1 PLA1A PLA2G2A PLA2G3 PLA2G4A PLA2G4F PLAAT4 PLAT PLCB1 PLCB4 PLCE1 PLD1 PMS2 POLD1 POLQ POPDC3 PPARG PPARGC1A PPP2CB PPP2R1A PPP2R2C PRC1 PREP PRF1 PRKAA2 PRKACA PRKACB PRKCA PRKCB PRKDC PRKX PRLR PROM1 PSAT1 PSMB10 PSMB7 PSMB9 PTCH1 PTEN PTGDS PTGER3 PTGS2 PTTG1 PYCARD RAC2 RAC3 RAD51 RAD51C RAD52 RAD54L RASAL1 RASGRF1 RASGRF2 RASGRP1 RB1 RBL1 RBL2 RBX1 RELN RFC4 RNASE2 RNF103 ROBO4 ROCK1 ROCK2 RORA RORB RPS6KA5 RPS6KB1 RPS6KB2 RRM2 RUNX3 S100A14 S100A7 S1PR1 SACK1D SCARA5 SCUBE2 SELE SERBP1 SERPINB5 SERPINH1 SFN SFRP1 SFRP2 SFRP4 SHC2 SHC4 SHE SHMT2 SIDT1 SIGIRR SIX1 SKA3 SKP1 SKP2 SLC2A1 SLC39A6 SLC44A4 SLPI SMAD1 SMAD3 SMAD4 SMAD5 SMC1B SMO SMURF2 SNAI1 SNAI2 SOCS1 SOCS2 SOCS3 SOX10 SOX17 SOX2 SOX9 SP1 SPC25 SPDEF SPN SPP1 SPRY1 SPRY2 SPRY4 SRPX ST6GALNAC2 STAT1 STC1 SUV39H2 SYTL4 TAP1 TAP2 TAPBP TBC1D9 TBX1 TCEAL1 TCF4 TCF7L1 TEK TFDP1 TFF1 TFF3 TGFB1 TGFB2 TGFB3 TGFBR2 THBS1 THBS2 THBS4 THY1 TIE1 TIGIT TIMP4 TLE3 TLR4 TLX1 TMEM45B TMPRSS2 TMPRSS4 TNF TNFAIP6 TNFSF10 TNKS TNKS2 TNN TOP2A TP53 TPSAB1 TRIP13 TSPAN1 TSPAN7 TTK TTYH1 TUBA4A TWIST1 TWIST2 TYK2 TYMP TYMS UBE2C UBE2T VCAN VEGFA VEGFD VIM VIT WDR77 WEE1 WIF1 WNT10A WNT11 WNT2 WNT4 WNT5A WNT5B WNT6 WNT7B WRN WT1 XRCC2 XRCC3 ZBTB16 ZEB1 ZEB2 ZFPM2 ZFYVE9 ZIC2 ZNF205
